Paper: PMC4219744
Gene lists read by software from the paper's tables and supplementary files (Rummagene). Names were converted to human gene symbols, whatever the organism studied; row order is not kept.

Column: pone.0111644.s007.xlsx-Primers-Gene_symbol
Caption: for hydrolysis probe chemistry. Information on all primers and their validation is included in **Table S1**  qPCR assay design information for all biomarkers.(XLSX)  Click here for additional data file
Genes (18): HYCC2, TNFRSF10C, SF3A1, HIGD1A, PPIB, TRIM13, FOSB, RND1, GUSB, USP32, ATP2B4, LYSMD1, TNF, TMEM41B, QKI, STK10, LMNA, GAPDH
